Paper: PMC8504099
Gene lists read by software from the paper's tables and supplementary files (Rummagene). Names were converted to human gene symbols, whatever the organism studied; row order is not kept.

Column: 13073_2021_970_MOESM1_ESM.xlsx-s5-Unnamed_3
Caption: We analyzed **1**  Additional file 1: Supplementary Tables S1-S5
Genes (23): HNF4A GOLPH3L GRHL2 MGME1 SIDT1 KLF4 TMEM51 ARID3A BMP2 TRIM2 CDH1 SLC22A23 FGFR2 TEKT5 CREB3L3 BANF2 SESN1 FOXA1 EMP2 IHH CDH3 POU5F1B DEGS2
